Paper: PMC10984474 (part 2 of 2)
Gene lists read by software from the paper's tables and supplementary files (Rummagene). Names were converted to human gene symbols, whatever the organism studied; row order is not kept.

Column: pone.0299827.s010.xlsx-Table_S9-iMDSCG
Genes (1170): AARSD1, AASDHPPT, AASS, ABCC4, ABHD14A, ABI2, ABI3, ACAD8, ACKR3, ACO1, ACOT2, ACOX1, ACTA2, ACTB, ACTG1, ADAM17, ADAMTS9, ADAP2, ADAR, ADCY9, ADD1, ADGRA2, ADIPOR1, ADPRM, ADRB2, AGAP1, AGFG1, AGPAT3, AGPS, AHCYL1, AIF1, AJUBA, ALDH6A1, ALG11, ALG2, ALG9, ALPL, AMZ2, ANAPC13, ANAPC5, ANGEL2, ANKHD1, ANKRD10, ANKRD49, ANKS1A, ANO1, ANO6, ANTXR2, ANXA11, AP1S2, AP2B1, AP3S1, APBB1IP, APBB3, APEX1, API5, APLP2, ARCN1, AREL1, ARF6, ARFGAP3, ARFIP2, ARHGAP31, ARHGAP32, ARHGAP42, ARHGDIB, ARID1A, ARK2N, ARL14EP, ARL5B, ARL8B, ARMCX5, ARMCX6, ARPC2, ARPC3, ARRDC2, ARSB, ASAH1, ASNSD1, ASPH, ASTN2, ASXL2, ATAD1, ATF2, ATF7IP, ATG12, ATG16L2, ATG5, ATP1B2, ATP2A2, ATP2B4, ATP2C1, ATP5MG, ATP6V0A1, ATP6V0A2, ATP6V0D1, ATP6V1A, ATP6V1C1, ATP6V1D, ATP9B, ATXN3, AZIN1, B4GALT3, B4GALT5, BAG2, BAG4, BCKDHB, BCL6B, BCLAF1, BCO2, BECN1, BHLHE40, BICD2, BIN3, BIRC2, BLMH, BLOC1S2, BLVRA, BMAL1, BMP2K, BOD1, BOLA1, BRAF, BRD7, BRMS1L, BSG, BTNL9, C11orf24, C14orf132, C18orf21, C1QC, C1orf162, C21orf91, C6orf89, C8orf58, CABIN1, CACNA1C, CACNB1, CALD1, CALHM2, CALM1, CALU, CAMLG, CARD8, CBL, CBLB, CBX1, CCAR2, CCDC174, CCDC28A, CCDC47, CCDC68, CCDC88A, CCDC90B, CCNI, CCNY, CD200, CD300A, CD300LF, CD33, CD34, CD72, CD93, CDC14C, CDC40, CDC42EP4, CDC42SE1, CDC73, CDH6, CDK6, CDK7, CDR2, CDV3, CELF4, CENATAC, CEP295, CEP57, CERS2, CFAP20, CHCHD1, CHKA, CHL1, CHML, CHORDC1, CIAO1, CISD1, CKLF, CLASP1, CLEC4A, CLIP3, CLP1, CLTA, CMTM6, CNIH1, CNOT6L, CNOT7, CNOT9, CNPY3, CNRIP1, COA3, COG5, COL13A1, COMMD1, COMMD9, COPS8, COX7A2L, CPEB4, CREBZF, CREM, CRY1, CSNK1D, CSNK2B, CTC1, CTDSP1, CTNS, CTSC, CUL5, CWC15, CWC25, CYB5R1, CYBB, CYTH1, CYYR1, DAB2, DAG1, DCAF17, DCP2, DCTN3, DCTN6, DDB1, DDX1, DDX10, DDX18, DDX42, DDX47, DDX50, DDX52, DDX6, DEDD, DELE1, DENND2C, DENND5A, DEPDC5, DERL2, DHRS7, DIDO1, DIP2C, DIS3, DISC1, DLAT, DLC1, DNAAF9, DNAJA1, DNAJB11, DNAJB12, DNAJC18, DNAJC25, DNASE1L1, DNM1L, DNMT3A, DOCK1, DOCK10, DOK6, DPH3, DRG1, DROSHA, DSTYK, DTWD2, DTX3, DUSP14, DUSP22, DUSP3, DYNC1I2, DYNLL1, DYRK2, DYSF, DZIP3, E2F3, E2F6, ECD, ECSCR, EEA1, EED, EEF1AKMT3, EEF1G, EEF2K, EFHD1, EHD2, EHD3, EIF1B, EIF2A, EIF2AK3, EIF2B2, EIF3L, EIF4A3, EIF5, ELL, ELP2, ELP3, EMSY, ENO2, ENTPD7, EP300, ERAL1, ERICH1, ERLIN2, ESS2, ETF1, EXOC8, EXOSC3, EXTL3, FAF2, FAM168A, FAM174A, FAM53C, FAM76B, FAM91A1, FARP1, FASTKD3, FBXL15, FBXL7, FBXO28, FBXO3, FBXO33, FBXO7, FCGR2A, FECH, FEM1C, FERRY3, FEZ1, FGD3, FGFR1, FGL2, FILIP1, FJX1, FNDC3B, FNTB, FOXF1, FOXF2, FOXN3, FOXO1, FRMD4A, FRZB, FSCN1, FTL, FTO, FXR1, FYRD1, FZD4, GAB2, GABARAP, GALC, GANAB, GAPVD1, GATA3, GATAD2B, GATD3, GBA1, GDI1, GGA1, GGA2, GGA3, GGNBP2, GHDC, GIMAP1, GIMAP4, GIMAP8, GLG1, GLMP, GM2A, GMPPA, GNA13, GNAS, GNGT2, GNPNAT1, GNPTAB, GOLGA4, GOLGA5, GOLPH3, GOLT1B, GON7, GOPC, GORASP2, GOSR2, GP1BB, GPN1, GRB10, GRB2, GRID1, GSN, GSTM2, GSTO1, GTF2F1, GTF2H1, GTF2H3, GTF2H5, GTPBP2, GXYLT1, HADHB, HARS1, HAUS2, HBS1L, HECA, HECTD3, HECW2, HELQ, HEMK2, HEXIM1, HHIP, HIGD1B, HIKESHI, HINT3, HLA-DMA, HLA-DPA1, HLA-DQB1, HLA-DRA, HLA-DRB1, HLA-DRB3, HLA-DRB5, HLF, HMBOX1, HNRNPA3, HNRNPC, HNRNPL, HNRNPLL, HNRNPUL1, HNRNPUL2, HOMER1, HPF1, HRH1, HS1BP3, HSPA12A, HSPA4, HSPA4L, HSPA5, HSPA8, HSPG2, HVCN1, ICE1, IER3IP1, IFNGR1, IFNGR2, IFTAP, IGFBP7, IKZF4, IL18, IL1RAP, IL2RG, IL3RA, ILK, ING1, INIP, INKA1, INTS4, INTS9, IP6K1, IPO5, IPO8, IRAK3, IRAK4, ISCA1, ISCU, ISOC1, ISYNA1, ITCH, ITFG2, ITGA1, ITGB1BP1, ITPKB, ITSN2, JADE2, JOSD1, JRKL, JTB, KATNA1, KBTBD4, KBTBD6, KCNA5, KCNMA1, KCTD10, KDM2A, KDR, KDSR, KHDRBS3, KHNYN, KIAA1191, KIF13B, KIF1B, KIN, KLF11, KLF12, KLHDC8A, KLHL26, KLHL3, KLHL7, KLHL9, KMO, KMT5B, KPNB1, KTN1, KYNU, L3MBTL2, LAIR1, LAMA4, LAMB2, LAMC1, LAMP1, LANCL1, LARP1, LAT2, LCOR, LDB2, LEPROTL1, LGALS8, LHFPL2, LIMS1, LIN37, LIPA, LLPH, LMBRD1, LMBRD2, LMO2, LMO4, LMO7, LNPEP, LONRF1, LOXL3, LPCAT2, LPIN2, LRRC8C, LSP1, LST1, LTV1, LY86, LYSMD3, LZTS1, M6PR, MAML1, MAN2A1, MAN2B2, MANBA, MAP1B, MAP1LC3B, MAP3K2, MAP3K3, MAP3K7, MAP3K8, MAP4, MAPK1, MAPK1IP1L, MAPK9, MAPKAP1, MAPRE1, MAPRE2, MARK3, MAX, MB21D2, MBOAT1, MBOAT2, MCL1, MDM4, MDP1, ME2, MEA1, MED13, MED17, MED21, MED7, MEIS2, MERTK, METAP2, METTL21A, METTL5, METTL8, MFAP3, MFF, MGAT2, MIA3, MICU1, MIDEAS, MINDY3, MIS12, MKRN2, MLH1, MLKL, MMADHC, MME, MMP16, MMRN2, MOB3A, MOB3B, MOB3C, MOCS1, MOSPD1, MPEG1, MPPE1, MRE11, MRPL18, MRPL27, MRPL3, MRPL40, MRPL9, MRPS10, MRPS6, MS4A14, MS4A6A, MSANTD4, MSH3, MSI2, MSN, MSRA, MTA2, MTCH1, MTERF4, MTMR2, MTMR3, MTMR4, MTMR9, MTO1, MTRF1L, MYL6, MYLK, MYO1F, MYO5A, MYO9B, MYOF, NAA30, NAB2, NABP1, NAP1L1, NAP1L5, NARS1, NCOA1, NDFIP1, NDST2, NDUFAF4, NDUFS4, NECAP1, NEDD8, NEFH, NENF, NFE2L2, NFKB1, NFYA, NICN1, NID1, NIN, NLK, NLRP1, NLRX1, NMT2, NNT, NOA1, NOL7, NOTCH4, NPAT, NPEPPS, NPL, NPTX1, NR2C1, NR3C1, NRAS, NRBF2, NRP1, NRP2, NSD1, NUDT13, NUDT18, NUDT3, NUDT9, NUP155, NUP160, NUP35, NUP50, NUP98, OAZ1, OGDH, OGFOD1, OGFRL1, OLFML2A, OS9, OSTC, OSTM1, OTULIN, OXA1L, PABIR1, PAFAH1B1, PAFAH1B2, PAG1, PAK1IP1, PAM, PAMR1, PANK3, PANK4, PARD6G, PARP8, PCBP1, PCBP2, PCGF1, PCMT1, PDCD2, PDCD6, PDCD6IP, PDCL, PDGFD, PDLIM2, PDS5A, PDZK1, PELO, PEX13, PEX19, PGM3, PGPEP1, PHACTR2, PHAX, PHF20, PHF21A, PHF23, PHPT1, PHYH, PIAS3, PIGH, PIGM, PIGT, PIP5K1C, PITPNA, PITPNC1, PLA2G4C, PLAT, PLCL2, PLEK, PLEKHB2, PLEKHH3, PLEKHO1, PLPP1, PLPPR4, PLVAP, PLXDC2, PNMA1, PNMA5, PNRC1, PODXL, POLD3, POLR3C, POMGNT2, POP5, POPDC2, POU4F1, PPFIA1, PPIG, PPIL1, PPIP5K2, PPM1D, PPME1, PPP1R15B, PPP1R2, PPP1R9B, PPP2R3C, PPP2R5C, PPP3CC, PPRC1, PPT1, PPT2, PRADC1, PREPL, PRICKLE1, PRKAA1, PRR12, PRR14, PRRT2, PRX, PRXL2C, PSD3, PSEN1, PSMB1, PSMC1, PSMC6, PSPC1, PTEN, PTGER4, PTGS1, PTP4A1, PTPN2, PTPN23, PTS, PTTG1IP, PTX3, PURB, PWP1, PXDN, QTMAN, RAB10, RAB1A, RAB33A, RAB35, RAB5A, RAB6A, RAB6B, RAB6C, RAD51C, RANBP2, RANBP9, RAP2A, RAP2B, RAPGEF2, RAPGEF4, RARA, RARG, RARS1, RASAL2, RASL12, RASSF2, RBBP6, RBM18, RBM23, RBM4, RBM4B, RBMS1, RBMS3, RBPMS, RBPMS2, RC3H2, REEP5, REV3L, RGPD5, RGS10, RHBDD1, RHOG, RHOQ, RIOK1, RIOK2, RIPOR1, RIT1, RLF, RNASEH2C, RND3, RNF10, RNF115, RNF121, RNF13, RNF130, RNF2, RNF41, RNF5, RO60, ROCK1, ROCK2, ROR1, RPL10A, RPL12, RPL17, RPL23A, RPL37, RPS6KA5, RPUSD4, RRAGD, RRN3, RRP36, RSF1, RSU1, RTCB, RTL5, RTL6, RTL8C, RTN1, RTN3, RWDD1, RWDD2A, RYBP, S100B, SAMM50, SAP130, SAP30BP, SARNP, SART1, SASH1, SAV1, SAXO6, SAYSD1, SCAF8, SCARB2, SCNM1, SCYL2, SDF4, SDHA, SDHD, SDR39U1, SEC31A, SEC61A2, SEC61B, SEH1L, SENP6, SERF2, SERINC3, SERPINB8, SETBP1, SF1, SF3A1, SF3B1, SF3B2, SFT2D2, SGPL1, SGSH, SGTA, SH2B3, SHC1, SIAH1, SIDT2, SIGLEC7, SIK2, SIL1, SIPA1L2, SLAIN2, SLC15A4, SLC25A17, SLC25A51, SLC29A1, SLC30A1, SLC33A1, SLC35F1, SLC35F2, SLC35G2, SLC39A11, SLC39A14, SLC39A6, SLC39A9, SLC3A2, SLC41A1, SLC43A3, SLC44A2, SLC7A7, SLC8B1, SLC9A9, SLCO2B1, SLFN11, SMAD2, SMAP1, SMAP2, SMARCB1, SMARCE1, SMG8, SMIM7, SMTN, SMYD4, SNAPIN, SNN, SNX2, SNX24, SNX27, SNX9, SOCS5, SOCS6, SORT1, SP1, SP110, SPATA18, SPCS2, SPIRE1, SPOP, SPRING1, SPRY1, SPRY4, SPSB1, SPTLC1, SPTLC2, SRA1, SRD5A1, SRFBP1, SRP19, SRPRA, SRSF6, SRSF8, SSBP2, ST3GAL5, STAM, STAM2, STARD8, STC2, STIM1, STIM2, STRADA, STT3A, STT3B, STX12, STXBP5, SUMO1, SUPT6H, SUSD1, SUSD2, SYNJ2BP, SYT11, SYVN1, TADA2A, TAF1D, TANC1, TAOK3, TAP2, TARS1, TBC1D16, TBCA, TBCC, TBP, TBPL1, TCEAL7, TCF21, TCP11L1, TDG, TENT5A, TGOLN2, THAP1, THUMPD1, THYN1, TIAM2, TIGAR, TIGD6, TIMM10B, TIMM23, TIMMDC1, TIPE2, TK2, TLE4, TLN1, TLR2, TLR5, TMBIM6, TMED10, TMEM101, TMEM138, TMEM143, TMEM14A, TMEM185B, TMEM26, TMEM41B, TMEM86A, TMEM94, TMEM9B, TNFRSF1A, TNIP1, TNKS, TNPO1, TOX, TPP1, TPRKB, TPST2, TRAF3, TRAF6, TRAPPC6B, TRDMT1, TRIB2, TRIM26, TRIM32, TRIM35, TRIM44, TRIM5, TRIM8, TRIO, TRIP11, TRNT1, TSPYL4, TTC3, TTC39B, TTC7B, TUBB, TULP4, TXNL1, TYW3, UBC, UBE2B, UBE2D2, UBE2D3, UBE2G1, UBE2H, UBE2R2, UBE2Z, UBE4A, UBR7, UFSP2, UGGT1, UGP2, UNC50, UNC5C, UQCR11, USP21, USP30, USP32, USP37, USP40, USP6, UTP11, UTP15, VAPA, VCF1, VCL, VDAC2, VEZF1, VIM, VIPAS39, VMA12, VPS26B, VPS26C, VPS72, VSIG4, VTI1B, WAC, WASHC2C, WBP11, WDFY2, WDFY3, WDR41, WDR6, WDR7, WDR70, WDR83OS, WDR91, WDSUB1, WIPF2, WTAP, XPO7, YBEY, YME1L1, YTHDF1, YWHAQ, YY1, ZBED4, ZBTB2, ZBTB20, ZBTB24, ZBTB35, ZBTB46, ZBTB5, ZC3H15, ZC3HAV1, ZCCHC14, ZDHHC16, ZDHHC21, ZEB1, ZFP91, ZFR, ZFY, ZFYVE1, ZFYVE26, ZMIZ1, ZMYM5, ZMYND15, ZNF134, ZNF135, ZNF143, ZNF222, ZNF25, ZNF277, ZNF281, ZNF283, ZNF385A, ZNF410, ZNF438, ZNF516, ZNF555, ZNF562, ZNF575, ZNF580, ZNF616, ZNF622, ZNF667, ZNF689, ZNF8, ZNF830, ZPR1, ZSCAN26, ZUP1, ZW10

Column: pone.0299827.s010.xlsx-Table_S9-Unnamed_19
Genes (1168): AARSD1, AASDHPPT, AASS, ABCC4, ABHD14A, ABI2, ABI3, ACAD8, ACKR3, ACO1, ACOT2, ACOX1, ACTA2, ACTB, ACTG1, ADAM17, ADAMTS9, ADAP2, ADAR, ADCY9, ADD1, ADGRA2, ADIPOR1, ADPRM, ADRB2, AGAP1, AGFG1, AGPAT3, AGPS, AHCYL1, AIF1, AJUBA, ALDH6A1, ALG11, ALG2, ALG9, ALPL, AMZ2, ANAPC13, ANAPC5, ANGEL2, ANKHD1, ANKRD10, ANKRD49, ANKS1A, ANO1, ANO6, ANTXR2, ANXA11, AP1S2, AP2B1, AP3S1, APBB1IP, APBB3, APEX1, API5, APLP2, ARCN1, AREL1, ARF6, ARFGAP3, ARFIP2, ARHGAP31, ARHGAP32, ARHGAP42, ARHGDIB, ARID1A, ARK2N, ARL14EP, ARL5B, ARL8B, ARMCX5, ARMCX6, ARPC2, ARPC3, ARRDC2, ARSB, ASAH1, ASNSD1, ASTN2, ASXL2, ATAD1, ATF2, ATF7IP, ATG12, ATG16L2, ATG5, ATP1B2, ATP2A2, ATP2B4, ATP2C1, ATP5MG, ATP6V0A1, ATP6V0A2, ATP6V0D1, ATP6V1A, ATP6V1C1, ATP6V1D, ATP9B, ATXN3, AZIN1, B4GALT3, B4GALT5, BAG2, BAG4, BCKDHB, BCL6B, BCLAF1, BCO2, BECN1, BHLHE40, BICD2, BIN3, BIRC2, BLMH, BLOC1S2, BLVRA, BMAL1, BMP2K, BOD1, BOLA1, BRAF, BRD7, BRMS1L, BSG, BTNL9, C11orf24, C14orf132, C18orf21, C1QC, C1orf162, C21orf91, C6orf89, C8orf58, CABIN1, CACNA1C, CACNB1, CALD1, CALHM2, CALM1, CALU, CAMLG, CARD8, CBL, CBLB, CBX1, CCAR2, CCDC174, CCDC28A, CCDC47, CCDC68, CCDC88A, CCDC90B, CCNI, CCNY, CD200, CD300A, CD300LF, CD33, CD34, CD72, CD93, CDC14C, CDC40, CDC42EP4, CDC42SE1, CDC73, CDH6, CDK6, CDK7, CDR2, CDV3, CELF4, CENATAC, CEP295, CEP57, CERS2, CFAP20, CHCHD1, CHKA, CHL1, CHML, CHORDC1, CIAO1, CISD1, CKLF, CLASP1, CLEC4A, CLIP3, CLP1, CLTA, CMTM6, CNIH1, CNOT6L, CNOT7, CNOT9, CNPY3, CNRIP1, COA3, COG5, COL13A1, COMMD1, COMMD9, COPS8, COX7A2L, CPEB4, CREBZF, CREM, CRY1, CSNK1D, CSNK2B, CTC1, CTDSP1, CTNS, CTSC, CUL5, CWC15, CWC25, CYB5R1, CYBB, CYTH1, CYYR1, DAB2, DAG1, DCAF17, DCP2, DCTN3, DCTN6, DDB1, DDX1, DDX10, DDX18, DDX42, DDX47, DDX50, DDX52, DDX6, DEDD, DELE1, DENND2C, DENND5A, DEPDC5, DERL2, DHRS7, DIDO1, DIP2C, DIS3, DISC1, DLAT, DLC1, DNAAF9, DNAJA1, DNAJB11, DNAJB12, DNAJC18, DNAJC25, DNASE1L1, DNM1L, DNMT3A, DOCK1, DOCK10, DOK6, DPH3, DRG1, DROSHA, DSTYK, DTWD2, DTX3, DUSP14, DUSP22, DUSP3, DYNC1I2, DYNLL1, DYRK2, DYSF, DZIP3, E2F3, E2F6, ECD, ECSCR, EEA1, EED, EEF1AKMT3, EEF1G, EEF2K, EFHD1, EHD2, EHD3, EIF1B, EIF2A, EIF2AK3, EIF2B2, EIF3L, EIF4A3, EIF5, ELL, ELP2, ELP3, EMSY, ENO2, ENTPD7, EP300, ERAL1, ERICH1, ERLIN2, ESS2, ETF1, EXOC8, EXOSC3, EXTL3, FAF2, FAM168A, FAM174A, FAM53C, FAM76B, FAM91A1, FARP1, FASTKD3, FBXL15, FBXL7, FBXO28, FBXO3, FBXO33, FBXO7, FCGR2A, FECH, FEM1C, FERRY3, FEZ1, FGD3, FGFR1, FGL2, FILIP1, FJX1, FNDC3B, FNTB, FOXF1, FOXF2, FOXN3, FOXO1, FRMD4A, FRZB, FSCN1, FTL, FTO, FXR1, FYRD1, FZD4, GAB2, GABARAP, GALC, GANAB, GAPVD1, GATA3, GATAD2B, GATD3, GBA1, GDI1, GGA1, GGA2, GGA3, GGNBP2, GHDC, GIMAP1, GIMAP4, GIMAP8, GLG1, GLMP, GM2A, GMPPA, GNA13, GNAS, GNGT2, GNPNAT1, GNPTAB, GOLGA4, GOLGA5, GOLPH3, GOLT1B, GON7, GOPC, GORASP2, GOSR2, GP1BB, GPN1, GRB10, GRB2, GRID1, GSN, GSTM2, GSTO1, GTF2F1, GTF2H1, GTF2H3, GTF2H5, GTPBP2, GXYLT1, HADHB, HARS1, HAUS2, HBS1L, HECA, HECTD3, HECW2, HELQ, HEMK2, HEXIM1, HHIP, HIGD1B, HIKESHI, HINT3, HLA-DMA, HLA-DPA1, HLA-DQB1, HLA-DRA, HLA-DRB1, HLA-DRB3, HLA-DRB5, HLF, HMBOX1, HNRNPA3, HNRNPC, HNRNPL, HNRNPLL, HNRNPUL1, HNRNPUL2, HOMER1, HPF1, HRH1, HS1BP3, HSPA12A, HSPA4, HSPA4L, HSPA5, HSPA8, HSPG2, HVCN1, ICE1, IER3IP1, IFNGR1, IFNGR2, IFTAP, IGFBP7, IKZF4, IL18, IL1RAP, IL2RG, IL3RA, ILK, ING1, INIP, INKA1, INTS4, INTS9, IP6K1, IPO5, IPO8, IRAK3, IRAK4, ISCA1, ISCU, ISOC1, ISYNA1, ITCH, ITFG2, ITGA1, ITGB1BP1, ITPKB, ITSN2, JADE2, JOSD1, JRKL, JTB, KATNA1, KBTBD4, KBTBD6, KCNA5, KCNMA1, KCTD10, KDM2A, KDR, KDSR, KHDRBS3, KHNYN, KIAA1191, KIF13B, KIF1B, KIN, KLF11, KLF12, KLHDC8A, KLHL26, KLHL3, KLHL7, KLHL9, KMO, KMT5B, KPNB1, KTN1, KYNU, L3MBTL2, LAIR1, LAMA4, LAMB2, LAMC1, LAMP1, LANCL1, LARP1, LAT2, LCOR, LDB2, LEPROTL1, LGALS8, LHFPL2, LIMS1, LIN37, LIPA, LLPH, LMBRD1, LMBRD2, LMO2, LMO4, LMO7, LNPEP, LONRF1, LOXL3, LPCAT2, LPIN2, LRRC8C, LSP1, LST1, LTV1, LY86, LYSMD3, LZTS1, M6PR, MAML1, MAN2A1, MAN2B2, MANBA, MAP1B, MAP1LC3B, MAP3K2, MAP3K3, MAP3K7, MAP3K8, MAP4, MAPK1, MAPK1IP1L, MAPK9, MAPKAP1, MAPRE1, MAPRE2, MARK3, MAX, MB21D2, MBOAT1, MBOAT2, MCL1, MDM4, MDP1, ME2, MEA1, MED13, MED17, MED21, MED7, MEIS2, MERTK, METAP2, METTL21A, METTL5, METTL8, MFAP3, MFF, MGAT2, MIA3, MICU1, MIDEAS, MINDY3, MIS12, MKRN2, MLH1, MLKL, MMADHC, MMP16, MMRN2, MOB3A, MOB3B, MOB3C, MOCS1, MOSPD1, MPEG1, MPPE1, MRE11, MRPL18, MRPL27, MRPL3, MRPL40, MRPL9, MRPS10, MRPS6, MS4A14, MS4A6A, MSANTD4, MSH3, MSI2, MSN, MSRA, MTA2, MTCH1, MTERF4, MTMR2, MTMR3, MTMR4, MTMR9, MTO1, MTRF1L, MYL6, MYLK, MYO1F, MYO5A, MYO9B, MYOF, NAA30, NAB2, NABP1, NAP1L1, NAP1L5, NARS1, NCOA1, NDFIP1, NDST2, NDUFAF4, NDUFS4, NECAP1, NEDD8, NEFH, NENF, NFE2L2, NFKB1, NFYA, NICN1, NID1, NIN, NLK, NLRP1, NLRX1, NMT2, NNT, NOA1, NOL7, NOTCH4, NPAT, NPEPPS, NPL, NPTX1, NR2C1, NR3C1, NRAS, NRBF2, NRP1, NRP2, NSD1, NUDT13, NUDT18, NUDT3, NUDT9, NUP155, NUP160, NUP35, NUP50, NUP98, OAZ1, OGDH, OGFOD1, OGFRL1, OLFML2A, OS9, OSTC, OSTM1, OTULIN, OXA1L, PABIR1, PAFAH1B1, PAFAH1B2, PAG1, PAK1IP1, PAM, PAMR1, PANK3, PANK4, PARD6G, PARP8, PCBP1, PCBP2, PCGF1, PCMT1, PDCD2, PDCD6, PDCD6IP, PDCL, PDGFD, PDLIM2, PDS5A, PDZK1, PELO, PEX13, PEX19, PGM3, PGPEP1, PHACTR2, PHAX, PHF20, PHF21A, PHF23, PHPT1, PHYH, PIAS3, PIGH, PIGM, PIGT, PIP5K1C, PITPNA, PITPNC1, PLA2G4C, PLAT, PLCL2, PLEK, PLEKHB2, PLEKHH3, PLEKHO1, PLPP1, PLPPR4, PLVAP, PLXDC2, PNMA1, PNMA5, PNRC1, PODXL, POLD3, POLR3C, POMGNT2, POP5, POPDC2, POU4F1, PPFIA1, PPIG, PPIL1, PPIP5K2, PPM1D, PPME1, PPP1R15B, PPP1R2, PPP1R9B, PPP2R3C, PPP2R5C, PPP3CC, PPRC1, PPT1, PPT2, PRADC1, PREPL, PRICKLE1, PRKAA1, PRR12, PRR14, PRRT2, PRX, PRXL2C, PSD3, PSEN1, PSMB1, PSMC1, PSMC6, PSPC1, PTEN, PTGER4, PTGS1, PTP4A1, PTPN2, PTPN23, PTS, PTTG1IP, PTX3, PURB, PWP1, PXDN, QTMAN, RAB10, RAB1A, RAB33A, RAB35, RAB5A, RAB6A, RAB6B, RAB6C, RAD51C, RANBP2, RANBP9, RAP2A, RAP2B, RAPGEF2, RAPGEF4, RARA, RARG, RARS1, RASAL2, RASL12, RASSF2, RBBP6, RBM18, RBM23, RBM4, RBM4B, RBMS1, RBMS3, RBPMS, RBPMS2, RC3H2, REEP5, REV3L, RGPD5, RGS10, RHBDD1, RHOG, RHOQ, RIOK1, RIOK2, RIPOR1, RIT1, RLF, RNASEH2C, RND3, RNF10, RNF115, RNF121, RNF13, RNF130, RNF2, RNF41, RNF5, RO60, ROCK1, ROCK2, ROR1, RPL10A, RPL12, RPL17, RPL23A, RPL37, RPS6KA5, RPUSD4, RRAGD, RRN3, RRP36, RSF1, RSU1, RTCB, RTL5, RTL6, RTL8C, RTN1, RTN3, RWDD1, RWDD2A, RYBP, S100B, SAMM50, SAP130, SAP30BP, SARNP, SART1, SASH1, SAV1, SAXO6, SAYSD1, SCAF8, SCARB2, SCNM1, SCYL2, SDF4, SDHA, SDHD, SDR39U1, SEC31A, SEC61A2, SEC61B, SEH1L, SENP6, SERF2, SERINC3, SERPINB8, SETBP1, SF1, SF3A1, SF3B1, SF3B2, SFT2D2, SGPL1, SGSH, SGTA, SH2B3, SHC1, SIAH1, SIDT2, SIGLEC7, SIK2, SIL1, SIPA1L2, SLAIN2, SLC15A4, SLC25A17, SLC25A51, SLC29A1, SLC30A1, SLC33A1, SLC35F1, SLC35F2, SLC35G2, SLC39A11, SLC39A14, SLC39A6, SLC39A9, SLC3A2, SLC41A1, SLC43A3, SLC44A2, SLC7A7, SLC8B1, SLC9A9, SLCO2B1, SLFN11, SMAD2, SMAP1, SMAP2, SMARCB1, SMARCE1, SMG8, SMIM7, SMTN, SMYD4, SNAPIN, SNN, SNX2, SNX24, SNX27, SNX9, SOCS5, SOCS6, SORT1, SP1, SP110, SPATA18, SPCS2, SPIRE1, SPOP, SPRING1, SPRY1, SPRY4, SPSB1, SPTLC1, SPTLC2, SRA1, SRD5A1, SRFBP1, SRP19, SRPRA, SRSF6, SRSF8, SSBP2, ST3GAL5, STAM, STAM2, STARD8, STC2, STIM1, STIM2, STRADA, STT3A, STT3B, STX12, STXBP5, SUMO1, SUPT6H, SUSD1, SUSD2, SYNJ2BP, SYT11, SYVN1, TADA2A, TAF1D, TANC1, TAOK3, TAP2, TARS1, TBC1D16, TBCA, TBCC, TBP, TBPL1, TCEAL7, TCF21, TCP11L1, TDG, TENT5A, TGOLN2, THAP1, THUMPD1, THYN1, TIAM2, TIGAR, TIGD6, TIMM10B, TIMM23, TIMMDC1, TIPE2, TK2, TLE4, TLN1, TLR2, TLR5, TMBIM6, TMED10, TMEM101, TMEM138, TMEM143, TMEM14A, TMEM185B, TMEM26, TMEM41B, TMEM86A, TMEM94, TMEM9B, TNFRSF1A, TNIP1, TNKS, TNPO1, TOX, TPP1, TPRKB, TPST2, TRAF3, TRAF6, TRAPPC6B, TRDMT1, TRIB2, TRIM26, TRIM32, TRIM35, TRIM44, TRIM5, TRIM8, TRIO, TRIP11, TRNT1, TSPYL4, TTC3, TTC39B, TTC7B, TUBB, TULP4, TXNL1, TYW3, UBC, UBE2B, UBE2D2, UBE2D3, UBE2G1, UBE2H, UBE2R2, UBE2Z, UBE4A, UBR7, UFSP2, UGGT1, UGP2, UNC50, UNC5C, UQCR11, USP21, USP30, USP32, USP37, USP40, USP6, UTP11, UTP15, VAPA, VCF1, VCL, VDAC2, VEZF1, VIM, VIPAS39, VMA12, VPS26B, VPS26C, VPS72, VSIG4, VTI1B, WAC, WASHC2C, WBP11, WDFY2, WDFY3, WDR41, WDR6, WDR7, WDR70, WDR83OS, WDR91, WDSUB1, WIPF2, WTAP, XPO7, YBEY, YME1L1, YTHDF1, YWHAQ, YY1, ZBED4, ZBTB2, ZBTB20, ZBTB24, ZBTB35, ZBTB46, ZBTB5, ZC3H15, ZC3HAV1, ZCCHC14, ZDHHC16, ZDHHC21, ZEB1, ZFP91, ZFR, ZFY, ZFYVE1, ZFYVE26, ZMIZ1, ZMYM5, ZMYND15, ZNF134, ZNF135, ZNF143, ZNF222, ZNF25, ZNF277, ZNF281, ZNF283, ZNF385A, ZNF410, ZNF438, ZNF516, ZNF555, ZNF562, ZNF575, ZNF580, ZNF616, ZNF622, ZNF667, ZNF689, ZNF8, ZNF830, ZPR1, ZSCAN26, ZUP1, ZW10

Column: pone.0299827.s012.xlsx-Table_S11-BTILG; pone.0299827.s012.xlsx-Table_S11-Unnamed_18
Genes (28): ADGRF1, ATF7IP2, BANK1, BLM, CKMT1B, CXCR5, CYP4F2, DQX1, ELL3, FANCI, FCRL4, GALNT8, GPR18, HENMT1, IL22RA2, ITPR3, KCNH8, MS4A1, NAPSA, NDUFAF6, NIBAN3, NOX1, PASK, PLA2G10, RAB11FIP4, TCF7, TP63, TPD52

Column: pone.0299827.s013.xlsx-Sheet1-TANG; pone.0299827.s013.xlsx-Sheet1-Unnamed_18
Genes (38): ADISSP, ANPEP, APCDD1, CCL13, CCN1, CCR3, COL1A2, COL5A2, DEFB1, GLIS1, IGFBP1, IL23A, KCNMB4, KIF25, KRT23, KRT6C, LRRTM1, MMP13, MMP7, NDUFAF2, NEURL3, NSD3, PRSS22, PSD3, PTN, RAD54L2, RHCG, S100A4, S100A9, SEMA3B, SLC2A1, SOD2, SREK1IP1, STEAP1, STMN3, TLX2, TPPP3, ZC3H12A
